Source: Rummagene, which extracts columns of genes from supplementary tables. Genes are given as human symbols even where the study used another organism, and not in the table's order.

Genes (353): ABI1, ABL1, ABL2, ACKR3, ACSL6, AFDN, AFF1, AFF3, AKAP9, AKT1, AKT2, ALK, APC, ARHGAP26, ARHGEF12, ARNT, ASPSCR1, ATF1, ATIC, ATM, BCL10, BCL11A, BCL11B, BCL2, BCL3, BCL6, BCL7A, BCL9, BCR, BIRC3, BLM, BMPR1A, BRAF, BRCA1, BRCA2, BRD4, BRIP1, BTG1, BUB1B, CARD11, CARS1, CBFA2T3, CBFB, CBL, CCDC6, CCNB1IP1, CCND1, CCND2, CCND3, CCNL1, CDC73, CDH1, CDH11, CDK4, CDK6, CDX2, CEBPA, CEP43, CHEK2, CHIC2, CHN1, CIC, CIITA, CLP1, CLTC, CLTCL1, CNBP, COL1A1, COX6C, CREB1, CREB3L2, CREBBP, CRTC1, CTNNB1, CYLD, DDB2, DDIT3, DDX10, DDX6, DEK, DUX4, EGFR, EIF4A2, ELL, ELN, EML4, EP300, EPS15, ERBB2, ERC1, ERCC2, ERCC3, ERCC4, ERCC5, ERG, ETV1, ETV4, ETV5, ETV6, EWSR1, EXT1, EXT2, FANCA, FANCC, FANCD2, FANCE, FANCF, FANCG, FAS, FBXW7, FCGR2B, FCRL4, FEV, FGFR1, FGFR2, FGFR3, FH, FIP1L1, FLCN, FLI1, FLT3, FNBP1, FOXO1, FOXO3, FOXP1, FSTL3, FUS, GAS7, GATA2, GMPS, GNAQ, GNAS, GOLGA5, GOPC, GPHN, H4C9, HIP1, HLF, HMGA1, HMGA2, HNF1A, HNRNPA2B1, HOXA11, HOXA13, HOXA9, HOXC11, HOXC13, HOXD11, HOXD13, HRAS, HSP90AA1, HSP90AB1, IDH1, IGH, IGL, IKZF1, IL2, IL21R, IL6ST, IRF4, ITK, JAK2, JAK3, JAZF1, KAT6A, KAT6B, KDSR, KIAA1549, KIT, KLF6, KMT2A, KNL1, KRAS, KTN1, LASP1, LCK, LCP1, LHFPL6, LIFR, LMO1, LMO2, LPP, LYL1, MAF, MAFB, MALT1, MAML2, MAP2K4, MDM2, MECOM, MEN1, MET, MITF, MLF1, MLH1, MLLT1, MLLT10, MLLT11, MLLT3, MLLT6, MN1, MNX1, MPL, MRTFA, MSH2, MSH6, MSI2, MUC1, MUTYH, MYC, MYCL, MYCN, MYH11, MYH9, NACA, NCKIPSD, NCOA1, NCOA2, NCOA4, NF1, NF2, NFKB2, NIN, NOTCH1, NPM1, NR4A3, NRAS, NSD1, NSD2, NSD3, NTRK1, NTRK3, NUMA1, NUP214, NUP98, NUTM1, OLIG2, OMD, PAFAH1B2, PALB2, PATZ1, PAX3, PAX5, PAX7, PAX8, PBX1, PCM1, PCSK7, PDE4DIP, PDGFB, PDGFRA, PDGFRB, PER1, PHOX2B, PICALM, PIK3CA, PIK3R1, PIM1, PLAG1, PML, PMS1, PMS2, POU2AF1, POU5F1, PPARG, PRCC, PRDM16, PRKAR1A, PRRX1, PSIP1, PTCH1, PTEN, PTPN11, RABEP1, RAD51B, RANBP17, RAP1GDS1, RARA, RB1, RBM15, RECQL4, REL, RET, RHOH, RNF213, ROS1, RPL22, RPN1, RUNX1, RUNX1T1, SBDS, SDHB, SDHC, SDHD, SEPTIN5, SET, SFPQ, SH3GL1, SLC45A3, SMAD4, SMARCB1, SMO, SOCS1, SPECC1, SRSF3, SS18, SS18L1, STK11, SUFU, SUZ12, SYK, TAF15, TAL1, TAL2, TCEA1, TCF12, TCF3, TCL1A, TET1, TFEB, TFG, TFPT, TFRC, THRAP3, TLX1, TLX3, TMPRSS2, TNFRSF17, TOP1, TP53, TPM3, TPM4, TPR, TRA, TRD, TRIM24, TRIM33, TRIP11, TSC1, TSC2, TSHR, TTL, USP6, VHL, WRN, WT1, XPA, XPC, ZBTB16, ZMYM2, ZNF331, ZNF384, ZNF521
Column: v1.xml-Table_1-Gene

Paper: PMC2930055
